Paper: PMC13338896
Gene lists read by software from the paper's tables and supplementary files (Rummagene). Names were converted to human gene symbols, whatever the organism studied; row order is not kept.

Column: v1.xml-Table_1-Substrates
Genes (26): ELK3, CDCA5, MCM3, ERG, DDIT3, NCOA3, TREX1, LRP5, BMI1, CD274, MYC, FASN, DEK, HIPK2, SENP7, TRIM24, PDK1, TPD52, CDC20, ITCH, GLI3, ATF2, BRD4, USP2, INF2, AR

Column: v1.xml-Table_2-Substrates
Genes (31): TWIST1, BCLAF1, ILF3, HMGCS1, SENP7, STK17A, LATS1, AR, ZBTB3, IRF1, CD274, CHAF1A, BRMS1, BRAF, PTEN, SLC1A5, USP2, GLI2, NCOA3, FADD, TIAM1, DUSP7, DHX9, SETD2, CXCL16, STAT3, HDAC6, MYC, IRF2BP2, EWSR1, SIRT2
